Gene lists read by software from the paper's tables and supplementary files (Rummagene). Names were converted to human gene symbols, whatever the organism studied; row order is not kept.

Genes (10): F5, F12, F8, F10, F9, F11, F7, ATP5PF, F2, F3
Column: pone.0234480.s004.xls-Furrow_Slope-Unnamed_1; pone.0234480.s005.xlsx-Sheet1-Unnamed_1
Caption: Observed relative elevations and calculated furrow slopes.(XLS)  Click here for additional data file

Paper: PMC7295228
